Paper: PMC11231803
Gene lists read by software from the paper's tables and supplementary files (Rummagene). Names were converted to human gene symbols, whatever the organism studied; row order is not kept.

Column: tcr-13-06-2938.nxml-Table_1-Gene_name
Genes (5): GAPDH, NCF2, PLIN4, RGS4, TFRC
